Source: Rummagene, which extracts columns of genes from supplementary tables. Genes are given as human symbols even where the study used another organism, and not in the table's order.

Genes (18): AHNAK ALDOB BCAR3 C3AR1 CKLF CMTM2 DDRGK1 DPP3 INSIG1 MS4A2 PEX14 RNF126 RPA1 SENP2 SLC35A2 SPTLC1 UPK3A XKR3
Column: v1.xml-Table_4-Unnamed_3

Paper: PMC2821978
